Gene lists read by software from the paper's tables and supplementary files (Rummagene). Names were converted to human gene symbols, whatever the organism studied; row order is not kept.

Genes (5): HNF1B DPAGT1 OR5K1 ZNF480 ZNF620
Column: medi-104-e44002-s001.xlsx-Supplementary_table_6-Gene_1083

Genes (5): ALG14 H2BC9 OR5H15 ZNF619 ZNF587
Column: medi-104-e44002-s001.xlsx-Supplementary_table_6-Gene_1084

Genes (6): OR10G8 H3C1 MANEA ZNF43 PRKDC ZNF354C
Column: medi-104-e44002-s001.xlsx-Supplementary_table_6-Gene_1085

Genes (6): RAB40A LYN ZNF28 ZNF114 APOC2 PSMB3
Column: medi-104-e44002-s001.xlsx-Supplementary_table_6-Gene_1086

Genes (6): ITGBL1 HCFC1 H4C9 ZNF454 OR5H14 SIGLEC14
Column: medi-104-e44002-s001.xlsx-Supplementary_table_6-Gene_1087

Genes (6): ZNF627 BRK1 H2AC14 MUCL1 TAS2R39 ZNF543
Column: medi-104-e44002-s001.xlsx-Supplementary_table_6-Gene_1088

Genes (6): RAB43 ARHGEF38 H2BC3 RAB44 ZNF354B MDM4
Column: medi-104-e44002-s001.xlsx-Supplementary_table_6-Gene_1089

Genes (5): H4C5 CALM1 RAB37 OR10G9 HP
Column: medi-104-e44002-s001.xlsx-Supplementary_table_6-Gene_1090

Genes (6): COX14 MT-CO2 H2AC8 MGAM TAAR9 SP3
Column: medi-104-e44002-s001.xlsx-Supplementary_table_6-Gene_1091

Genes (6): DLL1 MAF H4C4 CLEC5A TADA2B OR4A47
Column: medi-104-e44002-s001.xlsx-Supplementary_table_6-Gene_1092

Genes (5): LDB1 PECAM1 OR7E24 RELA ZNF713
Column: medi-104-e44002-s001.xlsx-Supplementary_table_6-Gene_1093

Genes (6): IKBKE OR2W3 SMURF1 SUZ12 ADAMTS20 PCGF2
Column: medi-104-e44002-s001.xlsx-Supplementary_table_6-Gene_1094

Genes (6): COMMD1 H3C7 OR1J4 COX5A TXNIP CNOT7
Column: medi-104-e44002-s001.xlsx-Supplementary_table_6-Gene_1095

Genes (6): IKBKG H2AC4 TAF7 ARHGEF25 GOLGB1 MTOR
Column: medi-104-e44002-s001.xlsx-Supplementary_table_6-Gene_1096

Genes (6): CORT MT-CO1 CYFIP1 KRTAP5-4 DAG1 RMI1
Column: medi-104-e44002-s001.xlsx-Supplementary_table_6-Gene_1098

Genes (5): AURKB GNG10 H4C1 GMPPB PRMT6
Column: medi-104-e44002-s001.xlsx-Supplementary_table_6-Gene_1099

Genes (6): OR5V1 RCE1 H4C2 KIR2DS5 MT-CO3 ZNF664
Column: medi-104-e44002-s001.xlsx-Supplementary_table_6-Gene_1100

Genes (6): H3C10 PTPN11 ZFP2 PSMD1 PRSS2 OR2A7
Column: medi-104-e44002-s001.xlsx-Supplementary_table_6-Gene_1101

Genes (6): MUC13 PAGR1 PSMB3 P2RY11 RORB GATA2
Column: medi-104-e44002-s001.xlsx-Supplementary_table_6-Gene_1102

Genes (5): RPS4Y2 TOMM20 ZFPM1 COX20 OR2AE1
Column: medi-104-e44002-s001.xlsx-Supplementary_table_6-Gene_1103

Genes (5): PHC3 PLD6 INSL3 CR1 SHANK3
Column: medi-104-e44002-s001.xlsx-Supplementary_table_6-Gene_1104

Genes (50): MAP1LC3B VPS13C OPTN CSNK2A2 NIPSNAP2 DNM1L FUNDC1 FBXW7 ATG13 TSPO TIGAR CTTN VPS13D UBE2A FBXO7 HTT RNF41 VDAC1 ATG4C CTSK FKBP8 HIF1A PARL SREBF1 LRBA TSC2 ATG5 SQSTM1 ARFIP2 HDAC6 BECN1 MFN2 ATG14 EIF2S1 GSK3A SLC25A5 OGT HUWE1 EIF2AK1 TOMM7 CDC37 ATG4B USP36 ATG4A NIPSNAP1 PHB2 ABI2 TP53 SREBF2 BNIP3L
Column: medi-104-e44002-s001.xlsx-Supplementary_table_7-Top50_genes_in_Sumsocre

Genes (496): CCDC3 HSPA5 ID1 C1S IFI27 SNX3 ADAM9 HSPD1 GSTP1 OAF NEURL1B COL5A1 HTRA1 CFI ILF2 SELE HIF1A ACKR1 ESAM LAPTM4A CD99 PSMB2 INSIG1 LGALS3BP PPIC A2M VPS13C TCIM CREG1 MDK SERPING1 RPLP0 ADGRL2 RPL28 LIMA1 CALCRL ATP5F1C SERPINB6 CFH AEBP1 MXRA5 KRT5 UCP2 MT-CO1 TMSB10 PTMA CALD1 PSAP RPL23 SLC29A1 EIF5A KDELR2 MAP4 CANX COX5A SPATS2L CCDC88A ARHGAP29 MGST2 ATP5PF GSN TUBB SEPTIN11 NDUFB2 MTDH PDLIM5 CLEC14A CCND1 NUCKS1 GZMB DYNLL1 TMEM176A KTN1 MAFB SH3PXD2A AHR COL1A1 LGALS1 SAMHD1 CD59 MLEC CTSL SGK1 LMAN1 TCF4 TM4SF1 SELENOW ALDH2 DST GPX8 ANXA2 PARL NDUFS5 GPI CD86 TM4SF18 EMP1 LIMS1 RBFOX2 ANTXR1 PRSS23 CTSZ LIPA CYBB LYZ CD151 CD200 RPL13 ITGA6 LGALS3 OLFML2B CD34 ADAMTS1 OPTN YWHAG SREBF2 CAPNS1 LEPROT COL6A3 BNIP3L GJA1 GOLM1 PHB2 CNN3 DSTN SLC25A6 HYAL2 CALU ITGAV SELP NAP1L1 KLF9 RPS18 TMEM176B SSR4 PKP4 HBEGF PKM USP36 CTSB GPR183 RPS24 RAC1 METAP2 RPS27L EI24 PHLDA1 ATG5 ADGRL4 LHFPL6 BMPR2 PALLD NUTF2 POSTN RPLP1 RPN2 NPC2 LDB2 COL6A1 CCT2 PODXL ENG IGFBP5 UQCRQ SLCO2A1 FLT1 TNFRSF21 NPM1 ATP5MC3 DDR2 NCOA7 ATP2A2 PECAM1 BEX3 CRTAP SOX18 KDR SHANK3 BANF1 LAMB2 NID1 RRBP1 ATP1B3 SLC25A5 ATF3 SSBP1 CAPG HLA-DQA1 IGFBP4 STING1 TIMP2 HACD3 SYNCRIP CRIP2 PLVAP GSK3A RBPMS COL6A2 RCAN1 PMEPA1 FN1 TSPO MT2A RPL18 MMRN2 CAV1 THBS1 MAP1LC3B CPXM2 VCL CCN1 MRPL33 PRDX6 RALA SPARCL1 HADHA LGMN EPAS1 IPO7 FBXO7 RHOC PDIA4 RPS14 TIMP3 PCDH17 PEA15 HSP90B1 YWHAQ TRAM1 KDELR1 LUM CD81 COL1A2 RPS2 EMCN CTSK H1-0 ATP5F1A WWTR1 RDX CD74 MYO1B GRN PLPP3 HLA-DPB1 MPEG1 PRCP PA2G4 PTMS RACK1 ENO1 G6PC3 FSCN1 CPVL AQP1 OSTC FKBP10 DLC1 CLTA CD93 ARHGEF12 VIM RHOB GPX4 IGFBP7 APLNR LOXL2 RDH11 SH3BGRL RPS4X RPL29 FSTL1 FBXW7 MANF PDIA3 ABI2 TCEAL4 PALMD RPS5 MIMS2 DIPK2B MMP14 HSPB1 RPL18A CBX3 PTTG1IP ATP5MC2 KLF4 CD63 DYNLRB1 SSR3 DPYSL2 PMP22 PCNA ATP5MF CSNK2A2 RAN NFE2L1 COL4A2 ENAH EEF1A1 GOLIM4 THY1 LRP1 CD4 CLIC2 ZNF331 DUSP23 SPARC CTSH SEC31A NUCLEOLIN CDC37 PXDN CYYR1 VAMP5 YBX1 HDGF ID3 LDHA PPA1 RNF41 LMO2 RAB13 LAPTM4B NR2F2 DAB2 RNASE1 GASK1B TGFBI INSR HCFC1R1 VCAN APCDD1 TMED9 SYNGR2 GNG11 HLA-DRA NREP SLC25A3 PON2 CLTC MS4A6A CTNNA1 EHD2 ITGB1 ATP1A1 CTTN RPL8 COL3A1 COL12A1 EIF2S2 CYB5R3 NIPSNAP2 EIF2AK1 DNM1L GNG12 EIF2S1 CALR PPIA SERBP1 COL4A1 CTNND1 CCT6A EPS8 GDI2 ZNHIT1 EID1 MAP1B RSU1 ETV3 SERF2 ADGRF5 SPTBN1 CST3 ELK3 NNMT CSRP1 ANXA5 NIBAN2 RPL4 SERPINH1 CDH5 HEG1 LAMB1 TFPI UBE2A CALM1 RHOJ COL15A1 OLFM1 CLU PLS3 TSC22D1 PLD3 RCN1 MCAM ATP6V1F NPDC1 GPX1 UACA FKBP1A KCTD12 GLO1 HLA-DPA1 COX6C CAVIN1 YWHAH HUWE1 SYNPO DSP FKBP9 CRIM1 SERPINF1 MMP2 CDKN1A MYOF C1R RAMP2 JAM2 LAP3 MEOX1 DPYSL3 MRFAP1 RGCC PDLIM1 NRP1 COL5A2 AP1S2 VDAC1 TMED10 CXCL12 NET1 C1orf54 MYLK HLA-DRB1 SCARB2 FBN1 EEF2 S100A10 MGP RAI14 CLIC4 ATP5F1B FILIP1L TSPAN7 DCN CTHRC1 LAMC1 TIE1 TPI1 ARFIP2 NFIB SOX4 RTL8C LDHB RPL5 PARK7 YBX3 GNAS STMN1 AP2M1 MGST3 RPS19 HSP90AB1 CDH13 TINAGL1 APP COXFA4 CD9 FXYD5 RPS15 SEC11A ENTPD1 COMT HDLBP TOMM7 TCEAL9 EDF1 CCN2 DBI HSPA8 OGT CD109 RPL15 VWF YWHAE RSL1D1 STOM DYNC1I2 IL6ST LAMA4 TGM2 NDUFA12 CCDC80 LMNA
Column: medi-104-e44002-s001.xlsx-Supplementary_table_7-Upregulated_genes

Genes (31): FBXO7 VDAC1 HUWE1 SREBF2 SLC25A5 ATG5 CTTN BNIP3L ARFIP2 GSK3A OGT CDC37 MAP1LC3B CTSK PHB2 TOMM7 ABI2 PARL CSNK2A2 HIF1A OPTN RNF41 VPS13C EIF2AK1 UBE2A DNM1L TSPO USP36 EIF2S1 NIPSNAP2 FBXW7
Column: medi-104-e44002-s001.xlsx-Supplementary_table_7-Candidate_genes

Genes (13): SLC25A5 CDC37 CTTN OGT MAP1LC3B CTSK USP36 HIF1A VPS13C DNM1L EIF2S1 UBE2A BNIP3L
Column: medi-104-e44002-s001.xlsx-Supplementary_table_8-Gene

Genes (10): OGT ARFIP2 CTSK VPS13C SLC25A5 BNIP3L EIF2S1 CTTN MAP1LC3B PHB2
Column: medi-104-e44002-s001.xlsx-RF-gene

Genes (10): CDC37 VPS13C MAP1LC3B GSK3A PARL UBE2A OGT VDAC1 BNIP3L CTTN
Column: medi-104-e44002-s001.xlsx-Supplementary_table_10-GeneName

Genes (5): VPS13C MAP1LC3B CTTN SLC25A5 BNIP3L
Column: medi-104-e44002-s001.xlsx-Supplementary_table_11-GeneName

Genes (22): CTSK CSNK2A2 VDAC1 UBE2A SREBF2 BNIP3L GSK3A MAP1LC3B USP36 CTTN PHB2 TSPO HIF1A SLC25A5 ATG5 OGT TOMM70 EIF2S1 VPS13C CDC37 ARFIP2 DNM1L
Column: medi-104-e44002-s001.xlsx-Supplementary_table_12-GeneName

Paper: PMC12384828 (part 21 of 21)
